Paper: PMC6240076
Gene lists read by software from the paper's tables and supplementary files (Rummagene). Names were converted to human gene symbols, whatever the organism studied; row order is not kept.

Column: 41598_2018_Article_35252.nxml--Protein
Caption: by using an appropriated dilution of the primary and the secondary antibodies (usually, 1: **2**)  Primary and secondary antibodies used in Western blot analysisNOTCH1Active NICD1NOTCH2NOTCH3NOTCH4HADLK1DLK2α-tubulin
Genes (6): NOTCH4, NOTCH3, NOTCH1, DLK1, NOTCH2, DLK2
